Paper: PMC8960313
Source: Rummagene, which extracts columns of genes from supplementary tables. Genes are given as human symbols even where the study used another organism, and not in the table's order.

Column: Table_1.xlsx-Somatic-Gene_Name
Caption: Click here for additional data file
Genes (11): ATM, BRCA2, BRIP1, CDK12, ERCC3, FANCA, FANCE, FANCI, GEN1, RAD50, SLX4
